Gene lists read by software from the paper's tables and supplementary files (Rummagene). Names were converted to human gene symbols, whatever the organism studied; row order is not kept.

Genes (446): FRRS1L, GNB2, FGFR1, SMC1A, KDM6A, SATB2, EZH2, TBCD, NOTCH2, ATP9A, SOX5, RHOBTB2, ERCC4, SOCS1, DHX30, CEP290, KDM3B, IGFALS, HSD17B4, APC, DYRK1A, POU3F3, GABRA1, IKZF1, MT-ND3, ASNS, ITPR1, ASXL3, IL7R, PPP1R12A, FGFR2, KCNJ1, ERF, PAPSS2, DDC, STAG2, KIAA0586, PLA2G6, WRN, NALCN, KCNH1, TGFBR2, COG1, SETD1B, MAG, ARNT2, TCF20, KAT6B, FARSA, KMT5B, FOXP1, LPIN2, EPG5, CHRNG, CAV3, AGT, ASH1L, SACS, BCL11A, KAT2A, GABRA2, LPIN1, SLC2A1, CTNND1, DNMT3A, FBXW11, NR2E1, CSPP1, MPV17, KLHL15, FRMPD4, EP300, SATB1, GNB1, CSNK2A1, SELENON, SCN2A, TRMT1, CLCN4, ARID2, POLR3A, FOXF1, CACNA2D2, GHRHR, PUF60, RORA, MUTYH, SUZ12, SNX14, GNAS, POLD1, KMT2A, BDNF, ACTG2, KANSL1, PYCR1, DEPDC5, SCLT1, CHRNE, RAD21, MMUT, KY, APOB, STEEP1, BICRA, PAFAH1B1, CAMK2A, ATP7A, WARS2, KCNT1, TUSC3, LDHA, SHH, HIRA, GDAP2, ADAR, INF2, AADAC, TRPM6, PTEN, EHMT2, NFKB2, PLAA, KIF2A, COL4A1, NPHS2, DNAJC30, GRIA2, CPT2, CHAMP1, IRF2BP2, FOXP2, TSHZ3, SPTBN2, AHDC1, PIK3CD, ERCC8, TBC1D24, PLCG2, ABCA1, HEXA, RAB3GAP1, SUOX, LOX, RBP4, EHMT1, KMT2B, PLS3, SMARCC2, CACNA1G, MTO1, CASKIN2, PDHA1, SLC12A5, SETD1A, BCS1L, PPM1D, SCAF4, KMT2E, CACNA1E, DNAAF4, TMEM70, PHKA1, CHD2, SYP, EIF5B, ZMYND11, ADCY5, FOXP3, KCNJ2, MT-ND1, TRAPPC2, YME1L1, FLNB, OGT, ATAD3A, KDM5C, RNASEH2B, CLTC, MVK, BRWD3, BRD4, ZNF148, VWF, BRCA2, LARS1, EFTUD2, ARSA, AFF3, IFIH1, COL5A2, RAPGEF2, LARGE1, PIGN, SOX11, BAP1, DDX3X, MBTPS1, KCNN2, RNF125, PLCB4, THOC6, PRF1, PLXNA2, PQBP1, NRXN1, KCNB1, PSMD4, SON, ATL1, ADA2, UNC13A, GNRHR, SLC6A8, CA2, AIFM1, ANK2, TRIO, XIAP, GUCA1A, CARD11, SLC34A3, HNRNPH2, SYNGAP1, FLT1, IDUA, MBOAT7, AFG2B, TUBB2A, PIK3R2, RARB, RAI1, NFIX, SH2D1A, MED12, BRAT1, MEFV, CTCF, DLG3, EP400, BTK, EBF3, TCTN1, TTC21B, TREX1, THOC2, FLG, COL3A1, NGLY1, CCDC186, PTCH1, PEX13, IGHMBP2, ARID1A, IGSF1, DMD, MT-ND5, ATP6AP1, HSD3B2, CAMTA1, MACROH2A1, TUBA1A, STK11, SETD5, ARF1, PTPN11, SOX4, KCNQ5, STUB1, FBN1, SPTAN1, PAX2, HUWE1, COL6A2, AUTS2, DNAJC21, SETD2, CNNM2, PRPS1, RUNX1, HNRNPK, BRAF, ZFTRAF1, STXBP1, AGO1, PALB2, CAPN3, GBA2, CHD3, TAB2, UBE3A, FGF5, KAT6A, PPP2CA, THSD1, USP9X, CACNA1S, KIF11, OPHN1, HPDL, TPI1, RAF1, SLC20A2, GHR, ZBTB18, SEMA6B, TRIP12, PCDH19, RORB, G6PD, PURA, SMARCA5, MAPK8IP3, ZNF292, PLXNB3, VPS13B, PIEZO1, MYH10, ANP32A, SPTBN1, ATM, RNF213, H4C3, TTI1, FBXO11, CHD8, FKBP14, MDH2, GPD1, FOXG1, POLR3B, TALDO1, CTNNB1, RSPRY1, ATR, RASA1, SSR4, AP4M1, NSD1, FANCA, NFIA, OAS1, GRIN1, IFNGR1, AKT3, MT-ATP6, STAT3, POGZ, CHD4, LZTR1, PIBF1, AHI1, PSMD12, NOTCH1, WDR73, C19orf12, FGF10, FAS, KCND3, NUP37, NUS1, ACTA2, NAA15, ARID1B, ANKRD11, ETV6, TUBB3, IKBKB, CHD7, CNOT1, SCN1A, CIC, HK1, MAN2B2, WDR45, CD40LG, GM2A, F9, ERI1, HIVEP2, COPA, CHKB, AAAS, OSGEP, PEPD, CNOT3, PHIP, CYFIP2, SERPINA1, LAS1L, HSD17B10, DNAJC2, SMS, ZNF462, ACTB, SPG7, CCDC39, TRRAP, SCN8A, GATAD2B, SLC35C1, DYNC1H1, MSL3, SHANK3, IQSEC2, NPC1, RNASEH2A, LAMA1, DMRT1, FZD4, SF3B3, CACNA1A, PMM2, PSMC3, PAK3, SOS1, MAP10, PTS, TCF4, LIPA, HESX1, ATP1A3, LDLR, ZBTB24, NR2F1, DHX37, NOTCH3, EXT2, KMT2D, TCF12, WWOX, COL4A2, HBB, CLPX, ITGA8, COMP, GRIN2B, CNTNAP2, SBDS, PANK2, MECP2, DENND2B, COL2A1, BCL11B, MT-ND4, LMX1B
Column: 41588_2024_1836_MOESM4_ESM.xlsx-S1-Unnamed_10

Genes (11): TRDN, STX1B, MECP2, MAPKAPK5, KAT6B, CNOT1, GHRHR, PPP2R5D, SUZ12, TRIP12, RSPH1
Column: 41588_2024_1836_MOESM4_ESM.xlsx-S2-Unnamed_3

Genes (11): FBXO11, LGI3, CHD1, TSHR, SCN8A, LIG4, GYG1, POLR2A, PBX1, PAH, SBDS
Column: 41588_2024_1836_MOESM4_ESM.xlsx-S2-Unnamed_8

Genes (39): RAPGEF2, PSMD4, GNB2, CACNA1G, FBXW11, DNAJC30, ATP9A, HIRA, EIF5B, CCDC186, PPP1R3F, DDX23, PSMC3, EP400, KAT2A, IRF2BP2, BICRA, SOCS1, SF3B3, DNAJC2, NR2E1, KCNN2, MACROH2A1, FLT1, SATB1, UNC13A, MAN2B2, SCAF4, DENND2B, EHMT2, ANK2, MAPKAPK5, ZFTRAF1, AFG2B, OAS1, PLXNA2, SMARCA5, ANP32A, LGI3
Column: 41588_2024_1836_MOESM4_ESM.xlsx-S3-Supplementary_Table_3_Candidate_genes_and_novel_disease-associated_genes

Genes (324): COQ8A, PAX2, GRIN2A, AHDC1, ANKRD11, GLDN, CFAP410, FOXRED1, TPP1, TNNI3, KDM3B, BBS10, CTCF, SETD5, KCNA2, CHD7, TBR1, FOXF1, COL4A3, WWOX, KMT2B, CPS1, POMT1, NDUFS4, DDX3X, GNAO1, DGUOK, ALS2, SOX9, SMAD4, USP9X, SMARCA4, SLC25A4, MMAB, HK1, BCS1L, IGHMBP2, TAB2, PRUNE1, PEX1, YY1, EPG5, KLHL40, DES, ASXL3, ABCD4, ZNF148, ALDH18A1, ATP1A3, PC, SCN1A, UQCRFS1, FARS2, SLC12A3, MTOR, TIMM50, PDHA1, TMEM70, KCNQ2, PPP2R1A, VARS2, IL1RAPL1, MYSM1, NDUFS8, HUWE1, PKHD1, HBB, MECP2, NF1, CHD2, C19orf12, COL9A3, TP63, CRYAA, SERAC1, YWHAG, ACTA1, NPHS1, ECEL1, HSD17B10, PPP2CA, LMNA, CHD8, PIGA, TH, MSL3, ITPA, VPS13D, LTBP3, ETHE1, POU3F2, EIF2AK3, EPCAM, CHRNE, AFG3L2, ACADM, LAMP2, PTEN, TBL1XR1, KAT6B, BRAF, RALGAPA1, KCNC1, WARS2, ATL1, AARS2, ATP2A2, COL4A5, COL4A2, C2CD3, MRE11, AGL, CBL, TUBB4A, KIF1A, SLC19A3, NEFL, PHKA2, MYO18B, APC, TUFM, CRIPT, HMGCS2, CDK13, FANCA, ACTB, FBXO7, MTM1, CDC42, PIGG, CACNA1E, HMBS, EGR2, HERC2, TMEM67, TBC1D24, CYP21A2, COX10, SFXN4, TCF4, DNAJC30, AP1G1, GHR, ECHS1, NSD1, AFG2B, GTPBP3, SUMF1, SBDS, CEP290, DHCR7, ENPP1, UBA5, TNNT2, TUBA1A, KCNT1, LDLR, NEXMIF, PCK1, UBTF, SLC25A19, KIF5C, EXOSC3, CDKL5, NR2F1, NUS1, LRRK2, TRMU, NONO, STAG2, COL4A1, SPAST, COQ4, MTO1, CALM2, SLC25A12, DNAI1, FBN1, GJA1, SCO2, TPK1, WDR45, ETFDH, VARS1, POLG, MED13L, ARID1B, EIF2S3, PTPN11, RHOBTB2, GFAP, PURA, FLNA, TTN, ERF, AFG2A, KCNH1, MTRFR, RYR1, GRID2, THOC6, SGCE, HIBCH, CLCN2, DHDDS, ITPR1, PPP2R5D, MPZ, SLC6A1, PYCR1, ENG, GAA, PYGM, GCDH, ADCY5, ARSA, DMD, SACK1H, HNRNPH2, POLR3A, COQ2, DNM1L, GRIN1, STXBP1, PRRT2, PBX1, MEF2C, SLC37A4, MPDU1, TRAPPC11, TBX4, STX1B, FA2H, SLC2A1, SLC25A46, FITM2, FOXL2, APOB, HECW2, CLCN5, CACNA1A, MOGS, DONSON, BCL11B, GLDC, TBX1, KCNB1, ATM, CLCN7, DST, PLA2G4A, SLC25A42, NEB, GJB2, SCP2, KMT2A, SMC1A, MORC2, PHF6, TBX5, ZEB2, BCAP31, NGLY1, TCF20, TRPS1, GFM1, SSR4, MTFMT, MPC1, PANK2, ZC4H2, SCN2A, FBXL4, MMUT, SMARCB1, RARS2, SPTBN2, EIF2B2, NAA10, SURF1, ANO5, NDUFV1, KIF11, MFSD8, MFN2, ADPRS, FRRS1L, PLA2G6, GSTZ1, PIGP, B3GALNT2, PIGN, ADA2, MYH7, FOXP1, MYBPC3, DYNC1H1, GHRHR, SORD, KDM6A, TUBB, FDXR, KMT2D, CYFIP2, PCYT2, CHD3, PMFBP1, RPL35A, TRIO, PDHX, GLRA1, OSGEP, PCSK1, WFS1, MVK, COL11A2, RNF216, CA5A, KMT2C, AMPD2, TBCD, ACTA2, CAD, MYLK
Column: 41588_2024_1836_MOESM4_ESM.xlsx-S5-Unnamed_5

Genes (60): POLRMT, SGCE, LZTR1, NF1, UGDH, PHF21A, SYNGAP1, ABCC9, EP300, BBS9, PPP2CA, KMT2D, AUTS2, GUSB, ACTL6B, TNRC6B, CHD8, JARID2, KCNQ2, AP1S2, CAMK2A, ATL1, GNB1, CLTC, CHD7, SLC2A1, KIF1A, MED13L, NBEA, SLC25A46, COL2A1, HPS1, SAMHD1, SHANK3, L1CAM, MYO7A, NR2F1, EHMT1, GRIN2B, GDAP1, SCN8A, SPRED1, ALG13, RAI1, ASXL2, SCN2A, SMARCA4, PAK1, MMACHC, PHIP, AHDC1, AFG2A, MORC2, WAC, POGZ, CAMTA1, CREBBP, MECP2, FKBP14, FOXP1
Column: 41588_2024_1836_MOESM4_ESM.xlsx-S6-Unnamed_3

Genes (12): PMS2, BRCA2, LDLR, G6PD, APC, MUTYH, BAP1, BRIP1, HBB, PALB2, DICER1, CHEK2
Column: 41588_2024_1836_MOESM4_ESM.xlsx-S7-Supplementary_Table_7_Secondary_findings

Paper: PMC11319204
